Paper: PMC12708820
Source: Rummagene, which extracts columns of genes from supplementary tables. Genes are given as human symbols even where the study used another organism, and not in the table's order.

Column: 464_2025_12195_MOESM1_ESM.docx-1-Target
Genes (5): CD14, CD4, CD8A, NCAM1, SELL
